Gene lists read by software from the paper's tables and supplementary files (Rummagene). Names were converted to human gene symbols, whatever the organism studied; row order is not kept.

Genes (1401): AAAS, AAR2, ABCB10, ABCB6, ABCC9, ABCF3, ABHD14A, ABT1, ABTB1, ACACA, ACAD11, ACAP3, ACBD5, ACD, ACIN1, ACO1, ACTB, ACTN1, ACTR1A, ACTR1B, ACTR2, ACTR3, ACTR5, ACVR1B, ADD1, ADIPOR1, ADNP, ADRM1, ADSL, ADSS1, AFG3L2, AHCY, AHCYL1, AHCYL2, AHDC1, AHNAK, AIMP2, AIP, AK1, AK2, AKAP8, AKIP1, AKR1A1, AKT1, AKT2, ALAS1, ALG12, ALKBH7, ANAPC16, ANAPC5, ANKH, ANKRD17, ANKRD23, ANKRD40, ANKRD52, ANKZF1, ANO8, ANP32E, ANXA2, AP2S1, AP3D1, AP3S2, AP5M1, AP5S1, AP5Z1, APEH, APEX1, APOBEC2, ARF6, ARFGAP1, ARFGAP2, ARFRP1, ARHGAP1, ARHGAP17, ARHGEF12, ARHGEF17, ARID5B, ARIH2, ARL2, ARL2BP, ARL5A, ARL6IP4, ARL6IP5, ARMC5, ARMC6, ARPC1B, ARPC5L, ARRDC3, ASS1, ATE1, ATF7, ATG101, ATG12, ATG4B, ATG4D, ATG9A, ATN1, ATP11B, ATP1A2, ATP2A2, ATP5F1B, ATP5MJ, ATP6V0A1, ATP6V0C, ATP6V0D1, ATP6V1H, ATPAF2, ATXN7, ATXN7L3, AUP1, AURKAIP1, AVEN, AXL, B2M, B4GALT2, B4GALT3, BAD, BAP1, BBX, BCAM, BCAR1, BCKDK, BCL6, BCL7B, BCL9L, BCS1L, BID, BLMH, BLVRA, BMI1, BOD1, BOP1, BPNT2, BRD1, BRD4, BRD7, BRMS1, BRPF3, BSDC1, BSG, BTF3, BUB3, BUD23, BYSL, C10orf71, C11orf68, C19orf53, C1S, C1orf21, C1orf216, C1orf52, C5orf15, C8orf33, CALCOCO1, CALM3, CAMK2B, CAMK2G, CAMLG, CANX, CAP1, CAPN3, CAPNS1, CAPZB, CARS1, CASQ1, CASZ1, CAVIN1, CBX5, CBX7, CC2D1A, CC2D1B, CCAR2, CCDC106, CCDC124, CCDC28B, CCDC97, CCNG1, CCNH, CCNI, CCNL2, CCT2, CCT3, CCT6A, CD248, CD74, CDC34, CDC37, CDK13, CDK2AP1, CDK9, CDKN1B, CDNF, CDV3, CEBPB, CELF1, CENPB, CEP350, CEP85, CEPT1, CERS2, CES2, CFAP36, CFDP1, CHD6, CHMP1A, CHMP1B, CHMP4B, CHP1, CHPF2, CHRNA1, CHST1, CIAO1, CIAPIN1, CIC, CIDEB, CIITA, CIRBP, CISD3, CISH, CIZ1, CKAP4, CKAP5, CLASP1, CLASRP, CLCN3, CLEC16A, CLIP1, CLK1, CLNS1A, CLPP, CLPTM1L, CLSTN1, CLTA, CLTB, CLUH, CMSS1, CNBP, CNN3, CNOT11, CNOT8, CNPPD1, COA4, COLGALT1, COMMD1, COPE, COPG1, COPG2, COPS2, COPS5, COPS6, COPS7A, COPS7B, COQ10A, COQ3, CORO6, COX15, COX4I1, COX6A2, COX6C, CPSF4, CPSF7, CPT1A, CRBN, CREBZF, CRELD1, CRIP1, CRK, CRY2, CRYAB, CS, CSDE1, CSNK1A1, CSNK1D, CSNK1G2, CSRP1, CTBP1, CTCF, CTDSP1, CTNNA1, CTNND1, CTSL, CTTN, CUEDC1, CUEDC2, CUL2, CUL3, CUL4A, CUTC, CUX1, CXXC5, CYB561A3, CYC1, CYCS, CYTH2, DAD1, DAG1, DAZAP1, DAZAP2, DBNDD2, DBNL, DCAF1, DCAF12, DCAF15, DCAF6, DCAF8, DCN, DCP1B, DCPH1, DCTN1, DCUN1D2, DDB1, DDIT3, DDIT4, DDX1, DDX17, DDX19A, DDX46, DDX47, DDX5, DDX54, DDX56, DECR2, DEDD, DEK, DENND1A, DENR, DES, DGAT1, DGKZ, DHX15, DHX29, DHX9, DIABLO, DIAPH1, DLGAP4, DMAC1, DMTF1, DNAJB12, DNAJB2, DNAJB4, DNAJB6, DNAJB9, DNAJC11, DNAJC7, DNM2, DOCK9, DOT1L, DPP9, DPYSL2, DUS1L, DUSP1, DVL1, DVL3, DYNC2I2, E2F4, EBNA1BP2, ECE1, ECE2, ECH1, ECPAS, ECSIT, EDC4, EDEM1, EEF1D, EEF2, EFTUD2, EGFL7, EGLN2, EHBP1L1, EHD2, EI24, EIF1B, EIF2B4, EIF2S1, EIF3B, EIF3D, EIF3F, EIF3G, EIF3J, EIF4A1, EIF4ENIF1, EIF4G1, EIF4G2, EIF5A, EIF5B, EIPR1, ELAVL1, ELL, ELOF1, ELP3, EMC3, EMC4, EML6, EPAS1, EPN1, ERAL1, ERBB2, ERBIN, ERGIC1, ERGIC3, ETF1, ETFB, EVI5L, EWSR1, EXOC6B, EXOSC7, EXOSC8, EZH1, FAAP100, FAF1, FAM120A, FAM168B, FAM174C, FAM193A, FAM219A, FAM222B, FAM32A, FARSA, FASTKD5, FAXDC2, FBH1, FBRS, FBXO10, FBXO31, FBXO34, FBXW4, FGF6, FHL3, FHOD1, FKBP1A, FKBP5, FLII, FLNC, FLOT2, FNIP1, FOSL2, FRMD8, FSTL1, FUBP1, FUBP3, FUS, FYRD1, FZD9, FZR1, GALNT11, GAMT, GARS1, GBF1, GDE1, GDI2, GGA1, GGA3, GHITM, GIGYF2, GIMAP4, GINM1, GIPC1, GKAP1, GLRX3, GLYR1, GMPPB, GMPR2, GNB2, GNG11, GNL3, GNPAT, GOT1, GPAA1, GPD1, GPI, GPN2, GPS1, GPS2, GRK2, GRK5, GRK6, GRN, GRSF1, GSR, GSTP1, GTF3C1, GTF3C5, GTPBP1, GTPBP2, GYG1, H1-0, H1-10, H2AX, HACD2, HACL2, HADH, HAGH, HAX1, HBP1, HCFC1R1, HDGF, HDGFL2, HDHD2, HDLBP, HECTD1, HECTD4, HERC1, HERC2, HGS, HIGD1B, HIKESHI, HINT1, HIPK2, HMBOX1, HMG20B, HMGB2, HNRNPA0, HNRNPA2B1, HNRNPA3, HNRNPC, HNRNPDL, HNRNPH3, HNRNPK, HNRNPL, HNRNPM, HNRNPUL1, HOOK3, HOXC10, HOXC9, HP1BP3, HRC, HSF1, HSP90AA1, HSP90AB1, HSPA12B, HSPA9, HSPB1, HSPBP1, HSPD1, HYPK, IARS2, ID3, IDH2, IER2, IFI27, IFRD2, IGDCC4, IGFBP4, IL6ST, ILF3, IMMT, INAFM2, ING4, INPPL1, IPO7, IRF2BP1, IRF2BPL, ITGB1, JAGN1, JOSD1, JPH1, JSRP1, JUN, JUNB, JUND, KANSL1L, KANSL3, KARS1, KAT2A, KAT6A, KCNN3, KCTD10, KCTD5, KDELR1, KDM2A, KHSRP, KIAA2013, KIF1C, KIF5B, KLC2, KLC4, KLF4, KLF9, KLHDC3, KLHL12, KLHL21, KLHL41, KMT2A, KMT2B, KMT2D, KMT5A, KPNA1, KPNA6, KPNB1, KTN1, KXD1, LAMB2, LAMTOR2, LAPTM4A, LARP1, LARP4, LDB1, LENG1, LENG8, LETM1, LGALS1, LGMN, LMNA, LMOD3, LRCH4, LRRC2, LRRC41, LRRC47, LRRC8A, LSM10, LTBP4, LTV1, LUC7L2, LZTS2, LZTS3, MACROD1, MACROH2A1, MAD2L1BP, MAEA, MAF1, MAFG, MAFK, MAP1LC3B, MAP2K1, MAP2K2, MAP2K7, MAP3K20, MAP4K4, MAP4K5, MAP7D1, MAPK6, MAPK8IP3, MAPKAP1, MAPKAPK2, MAPRE1, MARCHF6, MARCHF7, MARCHF9, MARF1, MARK2, MAT2A, MBD3, MBD4, MBD6, MBNL1, MCL1, MCM7, MCMBP, MDH2, MDM4, MED13L, MED21, MED22, MED25, MED29, METAP2, METTL5, MFAP1, MFN2, MGAT4B, MIB2, MICU1, MIDN, MIF4GD, MINDY1, MITF, MKNK2, MKRN1, MLF2, MLLT6, MLX, MMADHC, MMP2, MOB2, MOV10, MPC1, MPC2, MPG, MPHOSPH10, MRFAP1L1, MRPL1, MRPL12, MRPL17, MRPL22, MRPL28, MRPL39, MRPL4, MRPL40, MRPL50, MRPL51, MRPS11, MRPS15, MRPS2, MRPS21, MRPS24, MRPS26, MRPS34, MRPS35, MRPS5, MRTFB, MSL1, MSRB1, MSRB2, MTA1, MTA2, MTCH1, MTCH2, MTDH, MTERF2, MTMR10, MTPAP, MUS81, MVB12A, MXRA8, MYADM, MYDGF, MYL2, MYL3, MYLIP, N4BP2L2, NAA15, NAA20, NAA38, NAA50, NACA, NADSYN1, NAGK, NAP1L4, NAPA, NASP, NBR1, NCAPH2, NCOA4, NCOR1, NDRG3, NDST2, NDUFA7, NDUFA8, NDUFA9, NDUFAB1, NDUFAF5, NDUFAF7, NDUFAF8, NDUFB1, NDUFB10, NDUFB5, NDUFB7, NDUFB9, NDUFC2, NDUFS2, NDUFS4, NDUFS7, NDUFS8, NDUFV1, NDUFV2, NEB, NECAB3, NENF, NEXN, NF2, NFE2L1, NFIC, NFIX, NFKBIA, NFX1, NFYB, NGDN, NGFR, NGRN, NIPSNAP2, NISCH, NMD3, NME3, NMNAT1, NMT1, NOB1, NOL3, NOL7, NOP9, NOSIP, NOTCH3, NR1H2, NR2F6, NR4A1, NRDC, NRDE2, NRF1, NSFL1C, NT5C2, NUBP2, NUCB1, NUCLEOLIN, NUDC, NUDT16, NUMA1, NUP153, NUP42, NUP62, NXF1, OCIAD1, OGA, OGDH, OSBP, OSBPL1A, OSBPL2, OTUD4, OXLD1, OXSR1, PABPC4, PABPN1, PAF1, PAFAH1B2, PALS1, PAN2, PAPOLA, PARK7, PATL1, PBXIP1, PCBP1, PCBP2, PCGF5, PCIF1, PCNP, PCTP, PDE12, PDPK1, PEA15, PEBP1, PELI1, PEMT, PER1, PER2, PES1, PEX10, PEX16, PEX19, PEX2, PFKM, PFN1, PGLS, PHB1, PHC2, PHF14, PHF2, PHF20, PHF5A, PI4KB, PIAS3, PIGT, PIH1D1, PIK3R2, PIP4K2B, PIP5K1A, PITPNB, PKD1, PKM, PKN1, PLA2G15, PLEC, PLEKHJ1, PLIN1, PLPP1, PMPCA, PMPCB, PMVK, PNN, PNPLA2, PNRC1, POGZ, POLD4, POLDIP2, POLE3, POLG, POLL, POLR2A, POLR2C, POLR2H, POLR2K, POLR3D, POLR3E, POLRMT, POP4, POP7, PPAN, PPIB, PPIF, PPP1CC, PPP1R12B, PPP1R12C, PPP1R1A, PPP1R3E, PPP1R7, PPP2CA, PPP2R1A, PPP2R2A, PPP2R5C, PPP3CB, PPP4R3A, PPP6R1, PPP6R2, PPRC1, PRCC, PRCP, PRDX5, PREB, PRKCSH, PRKDC, PRMT5, PRPF19, PRPF31, PRPF38B, PRPF4, PRPF40A, PRPF40B, PRPF6, PSMA7, PSMB1, PSMB3, PSMB4, PSMB5, PSMB6, PSMB7, PSMC2, PSMC4, PSMC5, PSMD14, PSMD2, PSMD3, PSMD4, PSMD8, PSME3IP1, PTBP1, PTGES2, PTGES3, PTOV1, PTP4A2, PTPA, PTPRA, PTPRG, PXN, PYGM, PYGO2, QARS1, R3HCC1L, RAB11FIP3, RAB1B, RAB4A, RAB5C, RAB6A, RAB7A, RABL6, RACK1, RAD1, RAD23A, RAD23B, RAF1, RANGAP1, RASSF1, RAVER1, RB1CC1, RBM12, RBM17, RBM39, RBM5, RBSN, RCAN1, RCN2, RDH14, RELA, RER1, RETREG2, RFC2, RHBDF2, RHOA, RHOQ, RHOT2, RICTOR, RILP, RIOK3, RIPOR1, RNASEK, RNF10, RNF121, RNF123, RNF126, RNF19A, RNF19B, RNF20, RNF220, RNF25, RNPEPL1, RPL13A, RPL15, RPL27A, RPL28, RPL3, RPL32, RPL37A, RPL7A, RPLP0, RPP25L, RPP38, RPRD1B, RPS12, RPS15, RPS17, RPS21, RPS5, RPUSD3, RRAGA, RRP36, RRS1, RSRP1, RTF2, RTN3, RUNX1, RWDD1, RYR1, SAFB, SAP30BP, SARAF, SARNP, SARS1, SBDS, SCAF1, SCAF4, SCAF8, SCCPDH, SCN1B, SCRIB, SCYL1, SDC4, SDCBP, SDF4, SDHAF2, SDHB, SEC13, SEC24C, SEC61A1, SEH1L, SEL1L, SELENBP1, SELENOP, SEM1, SEMA3F, SEPHS2, SEPTIN10, SERINC1, SERINC3, SERPING1, SERTAD1, SETD1A, SETD2, SETD5, SF1, SF3B1, SF3B6, SFPQ, SGCA, SGCB, SGTA, SH2B1, SH2B2, SH2B3, SH3D19, SH3GLB1, SHARPIN, SHC1, SHISA5, SIAE, SIK2, SIK3, SIL1, SIPA1, SIRT2, SIRT3, SIX4, SKI, SKP1, SLC16A1, SLC25A11, SLC25A12, SLC25A25, SLC25A28, SLC25A36, SLC25A4, SLC25A46, SLC29A2, SLC2A4RG, SLC35A4, SLC35B2, SLC35E1, SLC38A2, SLC39A1, SLC3A2, SLC43A3, SLC48A1, SLC4A2, SLC5A6, SLN, SLTM, SMAD7, SMARCA2, SMARCC1, SMIM3, SMIM7, SMYD2, SNAI3, SNAPIN, SNF8, SNRNP200, SNRNP35, SNRNP70, SNRPD3, SNX3, SNX8, SON, SORBS1, SOX13, SP1, SP3, SPAG9, SPATA2, SPCS1, SPEN, SPNS1, SPRYD3, SPSB3, SPTAN1, SQOR, SQSTM1, SRCAP, SREBF2, SRF, SRP14, SRP68, SRPRA, SRRM2, SRRT, SRSF2, SRSF3, SRSF5, SRSF9, SSH1, SSH2, SSRP1, ST13, ST6GALNAC6, STAC3, STARD3, STARD7, STAT2, STAT5B, STAU1, STAU2, STBD1, STIP1, STK40, STMP1, STRAP, STT3B, STX16, STX17, STX5, STYXL2, SUB1, SUCLG1, SUGP2, SUMO3, SUN2, SUPV3L1, SURF4, SYF2, SYNC, SYNCRIP, SYNGR2, SYNPO, SZRD1, TACC1, TADA2B, TADA3, TAF10, TAF7, TAGLN2, TANGO2, TANK, TAPBP, TASOR2, TAX1BP1, TBC1D17, TBCC, TCF25, TCF3, TCOF1, TCTA, TEAD4, TECR, TESK1, TEX264, TFDP1, TFEB, TFIP11, TGFB3, THRA, TIA1, TIMM17A, TIMM21, TIMP2, TIMP3, TINAGL1, TJAP1, TJP1, TLE4, TLN1, TM9SF1, TM9SF4, TMBIM6, TMED2, TMEM101, TMEM147, TMEM167B, TMEM184A, TMEM201, TMEM214, TMEM259, TMEM87A, TMEM94, TMOD1, TMSB10, TNFAIP1, TNFRSF12A, TNFRSF14, TNIP1, TNIP2, TNS1, TNS2, TOB1, TOB2, TOMM22, TOMM5, TOMM6, TOPORS, TPD52L2, TPR, TPRG1L, TPT1, TRAF7, TRAPPC11, TRIM28, TRIM54, TRIM63, TRIM72, TRIP12, TRMT2A, TRUB2, TSC2, TSPAN14, TSR1, TSSC4, TST, TTBK2, TTC17, TTN, TUBGCP4, TULP3, TWF2, TXLNA, TXN2, TXNIP, TXNL1, TXNRD1, U2AF2, UBA2, UBAC1, UBAC2, UBALD1, UBE2D4, UBE2F, UBE2G2, UBE2H, UBE2J1, UBE2J2, UBE2M, UBE2O, UBE2V2, UBE3A, UBE3C, UBE4A, UBE4B, UBFD1, UBQLN4, UBR3, UBR4, UBTF, UCK1, UFM1, UNC45A, UPF1, UQCR10, UQCR11, UQCRC2, URI1, USB1, USF1, USP13, USP19, USP36, USP40, USP5, USP54, USP7, UTP4, VAMP3, VCF1, VCL, VCP, VDAC3, VEGFA, VMP1, VPS13D, VPS25, VPS26B, VPS26C, VPS35L, VPS37C, VPS39, VPS4A, WBP11, WBP2, WDR24, WDR33, WDR45B, WDR74, WDR77, WDR82, WDR83OS, WDTC1, WIPI2, WIZ, WWP2, XBP1, XPO1, XRCC6, YARS1, YIF1A, YIPF2, YIPF3, YIPF5, YJU2, YKT6, YME1L1, YTHDF1, YTHDF3, YWHAB, YWHAE, YWHAG, YWHAZ, YY1, YY1AP1, ZACN, ZBTB38, ZBTB4, ZBTB47, ZBTB7A, ZC3H11A, ZC3HC1, ZCRB1, ZDHHC4, ZDHHC5, ZER1, ZFAND3, ZFHX3, ZFP3, ZFP36, ZFP36L1, ZFP91, ZFPM1, ZFR, ZFTA, ZMYND11, ZNF106, ZNF12, ZNF146, ZNF358, ZNF385B, ZNF444, ZNF558, ZNF598, ZNF609, ZNF672, ZNF687, ZNF692, ZNF703, ZNF76, ZNF768, ZNF784, ZNF787, ZNFX1, ZNHIT1, ZRANB1, ZYX
Column: 41467_2020_20087_MOESM11_ESM.xlsx-Supplementary_Data_8B-MohammadiVg_MSCLSK
Caption: S-LDSC. We determined that the non-coding annotations retained the bulk of the overall signals (**8**)  Supplementary Dataset 8

Genes (1401): AAAS, AAMP, AAR2, AARS1, AARS2, ABCA2, ABCA3, ABCB8, ABCF3, ABL1, ABTB1, ACAA1, ACAD10, ACAD11, ACADL, ACBD4, ACKR1, ACOT7, ACSL1, ACTB, ACTG1, ACTL6A, ACTN1, ACTN4, ACTR1A, ACTR2, ACTR3, ACVR1B, ADAMTS4, ADAMTSL4, ADAR, ADD1, ADIPOR1, ADNP, ADRM1, AFF1, AGPS, AHNAK, AHSA1, AIP, AK1, AKAP8, AKT1, AKT1S1, AKT2, ALG3, ALKBH7, AMOTL1, ANAPC15, ANAPC16, ANGEL1, ANKH, ANKRD52, ANKZF1, ANO6, ANO8, ANXA7, AOC3, AOPEP, AP1B1, AP2M1, AP3D1, AP4M1, APBB3, APEX1, APLP2, APMAP, ARCN1, ARF6, ARFGAP1, ARFGAP2, ARGLU1, ARHGAP1, ARHGAP10, ARHGAP19, ARHGAP23, ARHGAP31, ARHGAP39, ARHGDIA, ARHGEF1, ARHGEF17, ARHGEF18, ARID1A, ARID1B, ARL2, ARL2BP, ARL5A, ARL6IP1, ARL6IP5, ARMC6, ARMC7, ARPC1B, ARPC5, ARRDC3, ASB8, ASH1L, ATG16L2, ATG2A, ATG9A, ATN1, ATOH8, ATP13A1, ATP1A1, ATP2A2, ATP2B4, ATP5PO, ATP6V0D1, ATP6V1E1, ATP6V1H, ATP8B2, ATRAID, ATXN1L, ATXN2L, AXIN1, B2M, B4GALT2, B4GAT1, BABAM1, BAD, BAG4, BAG5, BAP1, BAZ2A, BCAM, BCAS3, BCKDHA, BCKDK, BCL2L12, BCL2L2, BCL9L, BIRC2, BLTP2, BLTP3B, BLVRA, BLVRB, BNIP3L, BOP1, BRD7, BRMS1, BSDC1, BSG, BTD, BTF3, BTG1, BUD31, C12orf76, C19orf53, C1QA, C1R, C1S, C1orf216, C3orf18, C8orf33, C8orf82, CAB39, CAD, CADM3, CALCOCO1, CALD1, CALM3, CANX, CAP1, CAPN1, CAPN2, CAPN7, CAPNS1, CASKIN2, CAVIN1, CAVIN2, CBFB, CBX6, CBX7, CC2D1B, CCDC107, CCDC152, CCDC159, CCDC28A, CCM2L, CCN1, CCND3, CCNI, CCNL2, CCS, CCT3, CCT6A, CCT7, CD164, CD248, CD74, CD9, CDC123, CDC23, CDC42EP1, CDC42EP2, CDC42SE1, CDC5L, CDIPT, CDK2, CDKN1B, CEBPG, CELF6, CENPB, CERS2, CHD3, CHD6, CHLSN, CHMP2B, CHMP4B, CHPF, CHTOP, CIC, CIRBP, CITED2, CIZ1, CKAP4, CKAP5, CLASP1, CLDN5, CLIC4, CLK1, CLNS1A, CLPP, CLPTM1, CLPTM1L, CLSTN1, CLTA, CLTB, CLUH, CMTM5, CMTR1, CNBP, CNN1, CNN3, CNOT12, CNOT3, CNOT8, CNP, CNPPD1, COBL, COL12A1, COL1A2, COL3A1, COLGALT1, COMMD1, COMMD6, COPE, COPS3, COPS5, COPS6, COPS7A, COPS7B, COPZ1, COQ4, CORO1C, COX18, COX20, COX4I1, COX6B1, COX6C, COX7A2L, CPSF4, CPTP, CREBL2, CRK, CRLS1, CRTC2, CRYAB, CSDE1, CSK, CSNK1D, CSNK1G2, CSRNP1, CSTPP1, CTDSP1, CTNNA1, CTNND1, CTSD, CTSZ, CTTN, CUEDC1, CUEDC2, CXCR5, CXXC5, CYB561, CYB561A3, CYBC1, CYC1, CYP27A1, DAD1, DAG1, DAZAP2, DBN1, DBNDD2, DCAF6, DCAF7, DCAF8, DCN, DCTN1, DCTN4, DDIT3, DDIT4, DDOST, DDRGK1, DDX17, DDX19A, DDX23, DDX24, DDX39B, DDX42, DDX47, DDX49, DDX5, DDX56, DEF8, DEGS1, DENND2B, DENND5A, DGKZ, DGUOK, DHRS3, DHX15, DHX35, DIABLO, DIS3L2, DLGAP4, DMAC1, DMPK, DMTF1, DMWD, DNAJA1, DNAJA3, DNAJB12, DNAJB6, DPM2, DPY19L4, DST, DSTN, DUS1L, DUSP2, DUSP23, DUSP7, DVL1, DVL2, DVL3, DYNC1H1, DYNLL1, DYNLL2, EAF1, EBF1, ECE1, ECH1, ECHDC1, ECHS1, EDC4, EEF1D, EEF2, EEIG1, EFEMP2, EFHD1, EFNA1, EGFL7, EHBP1, EHD2, EIF1, EIF2B4, EIF3A, EIF3D, EIF3G, EIF4G1, EIF4G2, EIF5, EIF5A, EIF5B, ELOF1, ELOVL5, ELP6, EMC3, EMP1, ENG, ENO2, EP300, EP400, EPAS1, EPB41L2, EPC1, EPHA1, EPHX1, EPN1, EPS8, ERBB2, ERBB3, ERGIC3, ERO1A, ERP29, ERRFI1, ESAM, ESYT1, ETFB, EXOSC10, EXOSC7, EXOSC8, EZH1, FAM219A, FAM32A, FAM53C, FAM91A1, FARSA, FARSB, FAT4, FBRS, FBXL12, FBXO30, FBXW4, FERMT2, FGD5, FGFR1, FHL2, FKBP10, FKBP1A, FKBP2, FKBP5, FKBP8, FKBP9, FLII, FLOT2, FOS, FOXC1, FOXP4, FTH1, FUBP3, FUS, G6PC3, GAB1, GABARAPL1, GABARAPL2, GAK, GALT, GAPDH, GARS1, GAS7, GATAD2A, GATD1, GDI2, GFOD2, GFRA3, GGA1, GHITM, GIGYF1, GIT1, GLIS2, GLT8D1, GMFB, GMPR2, GNAI2, GNB1, GNB2, GNG11, GOLGA2, GOLGA7, GOLPH3, GORASP2, GPAA1, GPBP1L1, GPI, GPS1, GPS2, GRINA, GRK2, GRPEL1, GRWD1, GSTP1, GTF3C1, GTF3C3, GTPBP1, GUCD1, GUK1, H1-10, H2AJ, H3-3B, HADHA, HADHB, HARS2, HAUS5, HCFC1R1, HDAC7, HDGF, HDGFL2, HEBP1, HES4, HGH1, HGSNAT, HINT1, HIPK1, HK1, HM13, HMCES, HMG20B, HMGB2, HMGCL, HMGCR, HMGN3, HNRNPA2B1, HNRNPA3, HNRNPAB, HNRNPC, HNRNPDL, HNRNPH1, HNRNPK, HNRNPL, HNRNPM, HNRNPUL1, HOMER3, HP1BP3, HSP90AA1, HSP90AB1, HSP90B1, HSPA8, HSPA9, HSPB6, HSPBP1, HSPD1, HYAL2, HYOU1, HYPK, ID1, ID3, IDNK, IER2, IER3IP1, IFFO1, IFI27, IFI35, IGFBP5, IGFBP7, IL6ST, ILF3, ILRUN, IMP4, INAFM1, ING4, INPPL1, INSIG2, INTS14, IPO11, IPO13, IPO5, IQSEC1, IRS1, IST1, ITFG1, ITGA3, ITGA6, ITGB1, ITPK1, ITPRID2, ITPRIPL2, ITSN1, JAM3, JDP2, JOSD1, JOSD2, JUN, JUNB, JUND, KANK2, KANSL3, KARS1, KAT2A, KCTD11, KCTD12, KCTD13, KCTD2, KDELR1, KDM2A, KDM6B, KHSRP, KIAA1191, KIF13B, KIF19, KIF1A, KIF1C, KIF5B, KLC1, KLF13, KLF6, KLF9, KLHDC3, KMT2E, KRABD3, KXD1, LAMB2, LAMP1, LAMTOR4, LAPTM4A, LARP4, LASP1, LCAT, LDB1, LENG8, LEPROT, LEPROTL1, LGALS3, LGALS3BP, LHFPL6, LITAF, LMAN2, LMF2, LMNA, LONP1, LOX, LRP1, LRP5, LRRC32, LRRC41, LRRC42, LRRC45, LRRC75B, LTAP1, LTBP4, LTO1, LZTS2, MACROD1, MACROH2A1, MAF1, MAFK, MALSU1, MAML1, MAN2A2, MAP1LC3A, MAP1S, MAP2, MAP2K1, MAP2K2, MAP2K7, MAP3K14, MAP3K3, MAP4, MAP4K4, MAP4K5, MAP7D1, MAPK1, MAPK6, MAPK8IP1, MAPK8IP3, MAPKAPK2, MARCHF6, MAT2A, MAT2B, MAZ, MBD1, MBD3, MBD4, MBIP, MBNL1, MBNL2, MBP, MCAM, MCL1, MCM5, MDH2, MDK, MEA1, MEAF6, MED15, MED22, MED25, MEGF8, METAP2, METTL14, METTL3, MFAP5, MGAT4B, MGLL, MICU1, MINDY1, MLEC, MLF2, MLLT6, MMADHC, MMEL1, MMP14, MMP2, MMS19, MNT, MOCS1, MPDU1, MPG, MPI, MPZ, MRAS, MRFAP1, MRFAP1L1, MRPL12, MRPL17, MRPL28, MRPL37, MRPL52, MRPS24, MRPS26, MRPS34, MRPS7, MSL1, MSMO1, MSRB2, MT2A, MTA1, MTCH1, MTIF2, MTMR10, MTMR12, MTPN, MUC1, MUS81, MXD4, MXI1, MYBBP1A, MYC, MYH11, MYH9, MYL12A, MYL12B, MYL9, NAA38, NAA50, NACA, NACC1, NAGLU, NANS, NAPA, NCAPH2, NCOA2, NCOA5, NCOA6, NCSTN, NDRG2, NDRG3, NDUFA7, NDUFAB1, NDUFB10, NDUFB7, NDUFB8, NDUFC2, NDUFS7, NDUFV2, NECAP2, NEDD1, NEIL1, NELFA, NELFB, NENF, NES, NFATC3, NFE2L1, NFKBIA, NIFK, NIPSNAP2, NISCH, NLGN2, NME3, NOL7, NOLC1, NOP58, NOSIP, NOTCH2, NOTCH3, NR1D2, NR3C1, NR4A1, NR4A2, NRIP2, NRSN2, NSD2, NSFL1C, NUBP2, NUCB1, NUCKS1, NUCLEOLIN, NUDC, NUDT16, NUDT22, NUDT3, NUDT8, NUMA1, NUMB, NUP98, NUPR1, NUTF2, NXF1, OAT, OAZ1, ODC1, OGA, OGDH, OLFML2A, ORMDL3, OS9, OSBP, OTUD1, OXR1, PABPN1, PACS1, PACS2, PAFAH1B2, PAK1IP1, PALLD, PALM, PAM16, PAN2, PAQR3, PARD6G, PARVA, PATL1, PATZ1, PBXIP1, PCBP1, PCBP2, PCBP4, PCED1A, PCMT1, PCNP, PCSK7, PCYT2, PDCD4, PDCD6IP, PDGFB, PDLIM7, PEA15, PEBP1, PELP1, PER1, PES1, PEX16, PFKM, PFN1, PGLS, PHAF1, PHB1, PHC2, PHETA2, PHKB, PHLDA3, PHLDB1, PHPT1, PHRF1, PI4KB, PIGT, PIK3IP1, PIK3R1, PINK1, PIP4K2B, PIP4K2C, PIP5K1C, PITHD1, PITPNA, PITPNM1, PKD1, PKM, PKN1, PLCD1, PLCG1, PLD3, PLEKHA4, PLEKHF1, PLEKHG4, PLEKHJ1, PLEKHM2, PLIN4, PLK3, PLLP, PLPP3, PLSCR3, PML, PMP22, PMPCA, PMPCB, PMVK, PNN, PNPLA2, PNRC1, POLDIP3, POLR2A, POLR2C, POLR2L, PPM1F, PPM1G, PPME1, PPOX, PPP1CC, PPP1R3E, PPP2CA, PPP2R1A, PPP2R5C, PPP6R2, PPP6R3, PPRC1, PRC1, PRDX3, PRDX5, PRDX6, PREP, PRIMA1, PRKAR1A, PRKCSH, PRKDC, PRMT5, PRPF19, PRPF40B, PRPF6, PRPF8, PRR14, PRX, PRXL2B, PSEN1, PSMA4, PSMA6, PSMA7, PSMB1, PSMB3, PSMB4, PSMB5, PSMB6, PSMC4, PSMD4, PSMD8, PSMD9, PTBP1, PTBP3, PTGES3, PTK2, PTOV1, PTP4A2, PTPN1, PTPN18, PTPN23, PTPRA, PTPRF, PTPRU, PTTG1IP, PUM2, PXN, QPCTL, QRICH1, R3HDM2, RAB11B, RAB11FIP3, RAB18, RAB1A, RAB1B, RAB2A, RAB34, RAB35, RAB3IL1, RAB5C, RAB7A, RABAC1, RABGAP1, RABL6, RACK1, RAD23A, RAD23B, RALBP1, RALGAPB, RANBP6, RAPGEF1, RAPGEF2, RARG, RASGRP2, RASSF1, RBFOX2, RBM14, RBM25, RBM5, RELA, RERGL, RFNG, RFXANK, RHBDD1, RHBDF1, RHOA, RHOB, RHOT2, RHPN1, RICTOR, RIMKLB, RIPOR1, RMDN3, RMND5B, RNASE4, RNF121, RNF13, RNF130, RNF145, RNF181, RNF185, RNF19B, RNF220, RNF40, RNF7, RNH1, RNPS1, RPL13A, RPL15, RPL27A, RPL30, RPL32, RPL35, RPL37A, RPL7A, RPL8, RPN1, RPN2, RPS12, RPS15, RPS15A, RPS16, RPS17, RPS21, RPS5, RPS8, RPUSD1, RPUSD3, RRAGC, RRAS, RRS1, RSRP1, RTF1, RTN3, RUVBL2, RXRA, RYBP, SAFB, SAFB2, SAMD8, SAMHD1, SAP30BP, SARAF, SARNP, SART1, SBDS, SBNO2, SCAF1, SCAF8, SCAMP2, SCAMP3, SCAP, SCARF1, SCP2, SCRN1, SEC24C, SEC61A1, SECISBP2, SEL1L, SELENOF, SELENOI, SELENOP, SEMA3B, SEMA3G, SEMA4C, SEPTIN4, SERINC1, SERINC3, SERPING1, SETD5, SF1, SF3A1, SF3A2, SF3B1, SF3B2, SF3B6, SFPQ, SFSWAP, SGK3, SGTA, SH2B1, SH2D3C, SH3BGRL3, SH3GL1, SHARPIN, SHC1, SHISA5, SHMT2, SIAH2, SIGMAR1, SIK2, SIRT2, SKI, SLC12A4, SLC25A1, SLC25A11, SLC25A36, SLC2A1, SLC35B2, SLC39A1, SLC3A2, SLC44A2, SLC4A2, SLC52A2, SLC66A3, SLC9A1, SLC9A8, SLTM, SMAD7, SMARCA4, SMARCB1, SMG1, SMIM29, SMIM3, SMIM7, SMO, SMTN, SMYD5, SNAPIN, SND1, SNRK, SNRNP200, SNRNP70, SNRPA, SNX3, SNX7, SNX9, SOCS3, SON, SORBS1, SORBS3, SOS1, SOX10, SOX13, SOX17, SPACA6, SPAG7, SPARC, SPATA2, SPCS1, SPEN, SPHK1, SPHK2, SPIN1, SPIRE1, SPNS1, SPOPL, SPRYD3, SPSB3, SPTAN1, SPTBN1, SQOR, SQSTM1, SREBF2, SRF, SRM, SRP14, SRP68, SRPRA, SRRM2, SRSF2, SRSF3, SRSF5, SRSF8, SS18, SSBP2, SSH3, SSRP1, ST13, ST6GALNAC4, ST6GALNAC6, STARD3, STARD7, STAT1, STAT3, STAT5B, STING1, STIP1, STK11IP, STOM, STX16, STX18, STX5, SUDS3, SUGP2, SUMO3, SUN2, SUPT16H, SUPT5H, SUPT7L, SURF4, SYNPO, SZRD1, TAB2, TADA3, TAF10, TAF7, TAGLN, TAGLN2, TALDO1, TANK, TAOK2, TAPBP, TARS2, TBC1D10B, TBC1D17, TBL2, TBP, TCEA2, TCF12, TCF7L2, TCIRG1, TCTA, TDG, TEAD3, TECPR2, TGFBR2, THAP4, THRA, TIMM50, TIMP2, TIMP3, TJAP1, TJP1, TK2, TLE5, TLN1, TM9SF3, TMBIM6, TMCC1, TMCO1, TMED9, TMEM101, TMEM109, TMEM120A, TMEM123, TMEM128, TMEM138, TMEM160, TMEM161A, TMEM161B, TMEM184C, TMEM214, TMEM222, TMEM259, TMEM42, TMEM87A, TMEM9B, TMOD1, TMSB10, TMUB2, TNFAIP1, TNFAIP3, TNFRSF14, TNFRSF1A, TNFSF12, TNIP1, TNKS, TNS1, TNS2, TOB2, TOMM20, TOMM22, TOMM5, TOR1AIP1, TOX, TPCN1, TPD52L2, TPM3, TPP1, TPRA1, TPT1, TRAF7, TRAFD1, TREH, TRIM11, TRIM28, TRIM41, TRMT2A, TRMU, TSC22D1, TSC22D4, TSKU, TSLIG3C, TSPAN14, TSPAN3, TTC17, TTC31, TTYH1, TUBA1B, TUBB3, TUBG2, TWF2, TXN2, TXNIP, TYROBP, U2AF2, UBA2, UBAP1, UBE2E1, UBE2F, UBE2H, UBE2I, UBE2J2, UBE2K, UBE2M, UBE2R2, UBE3A, UBE4A, UBL3, UBR1, UBTF, UFM1, UGT8, UNC45A, UNK, UPF1, UQCC3, UQCR10, UQCR11, UQCRC2, USF1, USP20, USP4, USP5, USP54, UTP4, UVRAG, VAMP3, VAMP5, VAT1, VCF1, VCP, VDAC3, VIM, VKORC1, VMP1, VPS13B, VPS25, VPS26B, VPS28, VPS4A, VPS4B, VWA1, WARS1, WASF2, WBP2, WDR59, WDR82, WDR83OS, WIPF2, WIZ, WNK1, XRCC6, YARS1, YIF1A, YIF1B, YIPF3, YKT6, YWHAB, YWHAE, YWHAG, YWHAH, YWHAZ, YY1AP1, ZBTB10, ZBTB17, ZBTB20, ZBTB4, ZBTB7A, ZBTB7C, ZC3H11A, ZC3H4, ZC3H7B, ZC3HC1, ZCCHC17, ZCCHC24, ZDHHC8, ZEB1, ZER1, ZFAND3, ZFP36, ZFP91, ZFYVE21, ZMPSTE24, ZNF106, ZNF143, ZNF146, ZNF207, ZNF22, ZNF282, ZNF3, ZNF358, ZNF362, ZNF395, ZNF444, ZNF580, ZNF598, ZNF628, ZNF664, ZNF672, ZNF703, ZNF865, ZNF875, ZNHIT1, ZNRD2, ZYG11B, ZYX
Column: 41467_2020_20087_MOESM11_ESM.xlsx-Supplementary_Data_8B-MohammadiVg_NERVET
Caption: S-LDSC. We determined that the non-coding annotations retained the bulk of the overall signals (**8**)  Supplementary Dataset 8

Paper: PMC7721881 (part 73 of 81)
